Gene lists read by software from the paper's tables and supplementary files (Rummagene). Names were converted to human gene symbols, whatever the organism studied; row order is not kept.

Genes (26): SAE1 TARS1 ANP32E GAPDH E2F5 HMGA1 SET EZH2 FHAD1 E2F4 TOP1 H2AZ2 USP7 EPRS1 YPEL1 ZNF433 LMNA WARS1 STAG3 DDX46 STAG1 DDX5 GTF2F2 RBBP7 EZH1 HMGA2
Column: main.nxml--Unnamed_0
Caption: were found not to cycle at the protein level were selected from previous studies (**Table 3**)  List of CCR and NCCR genesCCRTOP1E2F5H2AFVANP32ESTAG1USP7EZH2RBBP7DDX5GTF2F2GARSTARSEPRSNCCRZNF433STAG3LMNAE2F4HMGA1YPEL1SETDDX46EZH1HMGA2SAE1FHAD1GAPDHWARS

Genes (18): TP53 ACTB H3C14 HSPA4 ENO1 RPS2 HSP90AB1 TUBB1 TUBB2A TUBB PPIA H2BC21 TUBB3 GAPDH EEF1A1 TUBB2B MYOC HINFP
Column: mmc7.doc-0-Gene_symbol
Caption: Supplementary Table 1

Genes (926): INTS13 KIF23 DECR1 LSM14A ICA1L TSLIG1 PROS1 CATSPERT C2CD5 CEP162 CEP126 CHD9 RIOK3 NR2C1 DMXL1 MFN1 NPHP1 NBEA RFX7 CCT8 MPHOSPH9 KRAS ERLEC1 PIK3C2A PARPBP MSANTD4 WDR75 MRPL39 MYNN SMC5 ZNF804B CDC50A XIAP NEDD1 SLF2 UCHL3 ACADSB SRP19 POLI USP34 SCAMP1 RELCH FBXO4 ARSK PIBF1 CSMD3 CMTR2 KHDC4 PHTF2 ATP2B1 GCA CTAGE8 CDK17 SPART SMARCA1 TAB3 FNIP1 CACNA2D1 PFDN4 PNISR SS18 TAF2 USP8 GAB1 SVIP BBS7 WASF1 ATP1B3 ATP7A MTF2 FMR1 THAP9 COG6 CD55 TBC1D8B GLIPR1L1 RAB9A HMGCS1 PPP2R3A MAN2A1 SESN1 CAPZA1 FAIM RAPGEF6 CHML SMARCA5 DDX46 PNLIPRP3 PPM1B CDCA2 RTN4IP1 GPBP1 CPSF2 SLC30A6 ABHD17B ARMC8 SEPSECS NDUFAF7 CCDC148 FAM91A1 ACVR2A HPRT1 DSC2 TBC1D19 ZC3H11D RPAP3 TECRL PRKAA1 WDR76 ZNF493 NABP1 DUS4L ADAD1 CIBAR1 IPO5 SPDYA THOC7 LRRC19 UTY ACADL TEX11 SCAPER PIERCE2 RARS2 STAMBPL1 DICER1 EIF3A NTS USP25 PSMA3 PRMT9 CREB1 ODAM ARL13B BIRC6 PTPRQ EIF2A CHM RNF38 TASOR DSC1 UBA5 CPAP DNAH12 ADAM10 CHAMP1 ANKRD30A MARK1 HIBCH RPF2 CIP2A MED4 ETF1 ANKHD1-EIF4EBP3 DDX3Y TPTE CAPN7 DZIP3 HELQ KLHL4 FRRS1 DIAPH2 COMMD10 ABCD3 RBBP8 GPR34 IMPACT WAC INTS7 SCN7A RABEP1 UBR2 NDUFV2 MPHOSPH10 CUTC PPWD1 LRRC9 DNAJC3 TSLIG3B LDHAL6A DDX60L PPIL6 RICTOR HMGCLL1 TRAPPC2 NUP155 PMPCB ANKRD18A SMN2 NEK7 MAGOHB TCEA1 TRMT11 SENP7 DUSP19 NFAT5 VIRMA STAG1 MIB1 CHAC2 ATRNL1 RASA2 HELLS SEC63 TNPO1 CHL1 ARID2 BCAS2 ASPM KMT2C TDRD1 AKT3 RGPD8 DIS3 LACC1 PDS5B ARFGEF1 SLC35A1 IQUB AASDH CEP192 CEP120 AP3B1 CHMP2B ZNF836 CHUK AKAP11 EFR3A BMAL2 ZDHHC13 RNFT1 DAZ3 NME7 GK MGAT4D EIF2S3 GFM1 RAD51AP1 MORC3 FBXL5 SLC9C2 SLC38A6 LIPI MAT2A ANKIB1 XRN2 FBXL3 CIMIP6 VTA1 COG5 SAMD15 SPRED1 SLF1 ATP11B PLEKHH2 DPM1 SLK CENPI LARP7 ZNF143 GPR82 TBC1D32 CFAP97 SHOC1 MMRN1 SMURF2 MTRF1L SPDL1 TRUB1 RNF170 PLRG1 EEA1 CEP20 ZNF418 CFAP54 NECTIN3 KIF5B PIGB TOPAZ1 SPEF2 PPP2R3C STIL PTPN22 ELF2 ROCK2 XIRP2 WDR44 ODAD2 SASS6 COL5A2 USP16 CCDC38 CCDC91 XPOT NT5C3A PSMA4 HYAL4 LCA5 PHC3 AKAP7 ZNF695 SENP6 CEP43 CSTF3 SYT14 WRN ARHGAP11A GABPA WDR41 POLK ATXN3L ZFR MDM2 MMGT1 PCLO MED13 LEPR DNAI4 RBM34 KIF2A HECTD1 TWF1 CNTLN TAX1BP1 EIF2S3B ANKRD17 CSTA DSC3 RDX GAS2L3 STAU2 FAM228B HNRNPH3 APPL1 BRWD1 HCFC2 OMA1 ZNF804A IFI44L NEMF KPNA4 CYP20A1 TDRD5 TGS1 COPB1 MSH2 POLR2B UFSP2 ZNF761 SOCS5 SON HOOK3 HERPUD2 ST7L PCNP ATG4C RIMS2 SAGE1 STAM2 MTX2 CMC1 ANKRD26 PTEN DNAJC13 MCF2 ZBED8 ADGB HSFY2 EHBP1 TRDMT1 DHX29 SPOPL AZIN1 N4BP2L2 LRBA SMPX GTF2A1 DYDC1 TEC ADAM32 PLAA LY75 KDM6A REV1 HPGD SEC62 DAZL UBA3 ACRV1 RNPC3 CYRIB STAM KIFAP3 PTCD3 RECQL ENAM TOPBP1 EML5 PGAP1 ME2 SKA3 FXR1 MON2 RB1 BBIP1 VPS4B AMY2A SH3YL1 NUCB2 GLMN LIAS RAB3GAP1 PCNX4 HSF2 DNAJB14 RGPD4 WDHD1 RWDD1 PPP4R3B PHF11 STMP1 ARMC1 WNK3 RNF2 CLIP4 CEP97 SRSF7 CTAGE6 LARP4 KLHDC2 DMXL2 STRBP HSPD1 MIX23 ATG12 ACTR10 DNA2 AADAT TRMT10C ZBTB33 UBXN7 ZNF302 COL19A1 PHIP CEP170 TTC1 PPP4R4 ZMPSTE24 GYPE CUL2 TBK1 KANSL1L SLC35A3 CCT2 RGS13 CENPU STXBP3 MED7 CCAR1 RBMY1B ZC3H6 OTOGL CEP152 UHRF2 UBXN4 AHCTF1 CLEC2B GLIPR1L2 SESTD1 IFT74 ESF1 SPMIP4 DAZ1 ETFA AURKA TRPC1 RBL1 GGNBP2 PAFAH1B1 TTLL7 CCDC138 FAM204A ANKRD18B GOLT1B ZC3H13 CROT GPR160 METAP1 NOL10 ZNF813 OXR1 PROSER1 BET1 CCDC125 FAM111B PALB2 CLPX ANKRD36C CFAP300 DENND4A UBE2K ITPRID2 KLHL7 TAF1B FNBP4 XRCC2 VIP DAZ4 CCNB1 AXDND1 LIN7C RADX PRKRA CFAP36 SNAPC1 WDR35 PTPN4 HBP1 SUPT20H COL11A1 DBT SPATA17 PELI1 NOC3L LDHC RFESD SLC4A7 REPS1 ATF7IP2 PRKCI RBMY1D USP15 ZNF322 MTERF2 PTPN12 KPNA3 GLRX3 LXN TRMT13 OLA1 SPAG6 SC5D RSPH4A N4BP2 RAD17 SNX4 NFE2L2 TPP2 EXOC1 CDC40 TRIM23 TDRD3 EVI5 DNAI3 SLC41A2 ATM CCDC160 ZFAND4 LRPPRC CSPP1 CEP70 SACS ASAH2B DNAH14 TOGARAM1 MMADHC ETFRF1 ANKRD62 MCM8 RPS6KC1 PCGF5 FANCL SETX LATS1 CCNC STK3 BCLAF1 FAM227B ZC3H7A CDC5L UBR1 CDC42BPA MAP3K7 ZNF600 FAM184A TTC14 UBR5 RBBP6 RPS27L DCLRE1A IFIH1 UFL1 VPS54 NAE1 CLEC2A SMC6 EIF5 KIAA0232 ZNF326 TBCEL ME1 FBXO30 SACK1B TRIP12 ITGA4 ZFAND5 CCDC144A LSM8 AGTPBP1 ATOSA PGM3 SCRN3 LCA5L CAGE1 SMG1 KLHL8 HERC4 LRRC40 NDC80 SHLD2 ALG10B MACC1 OTUD4 MYO6 CDADC1 NFATC3 ZGRF1 ZMYM6 EIF1AY KATNAL1 NUP58 SLTM RALGAPA1 YTHDC2 ATG2B BOD1L1 CEP95 HELB PHF10 MAP4K3 CABCOCO1 AIMP1 PEX3 RLIM CRYBG3 PLSCR1 ALG10 ZHX1 NKTR PEX1 NCK1 EBLN1 VPS35 GNPDA2 MYBL1 NUDT12 RPP30 SENP1 ALG5 TRMT10A RNF133 CBLL2 CEP135 CLOCK THNSL1 DOCK11 DNAJC2 UBE2J1 ATAD2 ALG6 SRSF5 RGS1 DOCK7 PANK3 CDC37L1 CKAP2 SLC30A7 THOC2 SGO2 CFAP69 HSPA4L TTC21B GK3 MMS22L LTV1 EYS SERAC1 TRMT1L GJE1 NAP1L1 LMBRD2 CATSPERB CATSPERE HYCC1 MUC15 SFR1 SOS2 HNRNPR PWWP3B ARID4B L2HGDH NOL11 ERCC6L2 LTN1 BAZ2B CCDC171 ORC2 TC2N CFHR1 BCLAF3 CTNNAL1 RALGPS2 ZC3H15 SMAD2 ECHDC1 ALMS1 SMN1 BTBD8 CNBD1 ZNF611 WASHC4 AK9 EML4 FRS2 FANCB IL23R ZNF480 PUS10 EBLN2 GMPS FER LY75-CD302 TCERG1 PAGE2 HGF ZMYM4 SCAND3 ZBTB11 CENPE APAF1 PKD2L2 IFNAR1 CLHC1 RGPD3 MTMR6 UBE2B SMR3B MEIOC AKAP5 SANBR REL EIF3E PRKD3 PLEKHA1 SLC6A15 HDX CTAGE15 CUL4B RTCA FAM111A FCHO2 ANKHD1 EXOSC8 USP9X DNAI7 SNAP91 ETFDH ZNF665 MIA3 P4HA1 C21orf91 HORMAD1 RBPJ USP37 TRIM37 ORC5 GFM2 EPHA7 NUP43 PIGK NUP107 USP9Y POLQ CCDC14 ZNF880 VRK1 SP4 STXBP5L FHIP2A WSB1 SLC24A5 ERI2 ANKRD20A1 TIGD7 FRYL MAPK6 RANBP6 GTF2F2 TLK1 ZNF616 ANLN ZEB1 CEP57 ATP13A3 SEC24B CMYA5 TUT4 CFAP210 AHI1 CWC22 DEPDC7 ZCRB1 C1orf141 MYEF2 RAD51C TANK ZNF654 REV3L CFAP47 LEO1 SPPL2A COPS2 GTF3C3 RBMY1A1 MTM1 SNW1 TRAPPC2B FAP GPSM2 ATF1 BDP1 ARMC3 TRIM36 BIVM EBAG9 MGAT4A ELF1 MYO3A CEBPZ PALS1 FBXO5 SPAM1 ZCCHC10 MASTL BRWD3 CEP295 ACSL4 ITGB1 DENND4C EIF3M LRP12 IL18 PPP3CB APELA ANKAR IL18R1 PPP3R1 LY96 XPO4 SLITRK6 PBOV1 HIKESHI ZNF776 DCAF6 ADAMTS20 ATF2 TM9SF3 RESF1 MICU2 ATP2C1 DPP8 ZNF578 CCDC39 KITLG HSFY1 ZNF451 VCAN ABHD13 KYAT3 RPGRIP1L OBI1 ADGRB3 RGS22 IL7 SPAG17 NAPG CTAGE4 ANAPC1 KCTD3 INTU RUFY2 CLEC7A APPBP2 ANKRD30B BCAP29 VAMP4 CDC27 NUP205 FZD6 DAZ2 ATAD2B CCSER1 YES1 DNAH8 SUV39H2 BRIP1 RBMY1E GPCPD1 ALG11 GMNN XRN1 UTP15 OSGIN2 TNKS2 CNST FBXO43 SLC30A5 ACSL3 SKIL BIRC3 PYROXD1 PLOD2 NUP54 PSMA2 MCMDC2 C5orf22
Column: mmc2.xlsx-ssRNA_subgroup_6-Enriched_GO_termed_of_human_genes_with_RSCU_similar_to_RNA_viruses
Caption: Supplementary File 2

Genes (183): RAD21L1 RAB5A KIF14 DNAJC19 PNRC2 CLGN CYLC1 NUP35 RBM26 UBL3 CFHR3 PMS1 SPATA1 CCDC66 WDR17 HAUS3 CEP76 PLCZ1 DNAJB7 EFCAB7 DLGAP5 ZMYM1 COL24A1 F13B FOXN2 SHLD3 SLCO1B1 FSIP2 TTC33 GNPNAT1 CRYZ PNN HNRNPA2B1 CPLANE1 IFT80 PCF11 ATRX PHOSPHO2 BKGD FRA10AC1 CCDC186 CCDC122 SF3B1 IL15 SLC25A40 ZNF770 NEK1 SCAMP1 BLTP3B ZFYVE16 HEATR5B AMY2B TRPM7 ABCA5 G3BP2 LIG4 COL21A1 KLHL9 C1orf141 TIGD4 TIGD2 TBPL1 KIF11 SYCP1 NEDD4 IFT88 SPINK9 CASP8AP2 UBE2D3 AMY1C ANKRD31 ZNF207 PMCH MGAT4C RMDN2 AKAP9 ERBIN GEN1 MTIF2 DEFB107A LRRCC1 RAD54B PAPOLG DDX4 AMY1A ANAPC4 GTF2A1L VPS54 ANKRD12 RNMT RAP1GDS1 VPS13A FAM13B DCPH1 ZNF639 PDCD4 HIF1A PNPLA8 ADAM18 IBTK LRIF1 TRPC5OS XPO1 CAND1 SPDYA STARD6 BLOC1S6 KBTBD3 TBK1 PPIP5K2 DEPDC1 CBLL1 LNPK LARP1B NAA15 HNRNPA3 APC GIN1 HSPA4L ZUP1 SLC46A3 ACADM SCYL2 WDR89 TBC1D15 STK17B PBK TXNDC16 SMC3 SPESP1 TBL1XR1 GPATCH11 DEFB107B CCDC7 USPL1 AMY1B RBM39 ZNF729 ZBED5 STX19 STARD4 KIF20B HDAC2 TPTE2 TRIP11 ANKRD7 BROX ZNF99 IFT81 CFHR4 SWT1 CCPG1 CEP83 ROCK1 ABCE1 PTP4A1 KIAA0586 FASTKD1 TRIM23 DBF4 RBM44 OMD ANGPTL3 MTFR2 MIA2 NME5 IREB2 BLTP1 NME8 C1orf146 MIER1 CDKL3 HFM1 PRPF39 TATDN1 HSPA14 C4orf33 KTN1 KPNA5 RMI1 SYCP2 HMMR USP45
Column: mmc2.xlsx-ssRNA_subgroup_7-Gene_list
Caption: Supplementary File 2

Genes (875): ATXN3L INSL6 PHF11 ELF1 DYDC1 EFHC2 NUP205 SERAC1 BCLAF1 SCEL MBTPS2 DOCK11 SLC26A2 TRIM36 VPS29 CAPRIN2 HAUS2 PAIP2 MAP2 VAPA RASSF8 ARL13B FER EBLN1 RNF115 OR10AG1 ZNF143 TMEFF1 CNTN5 PIGB CEP63 MRPL39 MYNN DIMT1 MSR1 CEP95 ZNF665 RAMAC RPS3A UHMK1 ANKRD18A KIAA0232 POTEC AKT3 ZNF415 PCLO TMEM237 DIAPH3 DMGDH RPF1 GCNT7 RNF170 PARG COG6 PPP6C SPATA4 ETF1 DNAH6 RSF1 MACC1 RNFT1 C7 CLEC2A ST7L CHL1 AREG RPGRIP1L ZNF326 SRSF11 LRBA XPO4 CC2D2A ZC3H13 SEPSECS NFATC3 NANOGNB LY96 ZCRB1 FHIP2A CPB2 NUP58 SLC30A7 CEP20 RTCA SVIP CAGE1 TRUB1 CDH9 NFE2L2 TNPO1 COX16 STRBP ZFAND4 ERCC6L2 AGA ZMPSTE24 EIF5 PLS1 GML FBXO4 HHLA2 SLMAP NCAM2 CCDC171 CENPI COPS4 LY75 VIP MKLN1 ACADSB FBXO3 CAPRIN1 FPGT-TNNI3K PAN3 TTC1 LPCAT2 EYS UBA2 MORF4L1 UBE2V1 GALNT13 SLC6A15 NKTR RRM1 HEXB PPP1R36 SMG1 E2F6 GTF2F2 KYAT3 ARHGAP18 PCCA CFTR PBDC1 ASPA ZNF880 CDC5L EIF3A MISFA RBM45 RWDD2A CNOT6L DDX46 MAN2A1 DECR1 UFSP2 CMYA5 PLEKHA5 CADPS2 STAMBPL1 EBLN2 DSG4 ADAM7 ARHGAP11B ANKHD1 CHAC2 RALGAPB ERICH3 CFAP36 ZDHHC21 TRMT1L STK3 TEX11 KMT2C ASAH2B SAMD15 WDR7 SLTM TBCEL ACBD5 SLC12A2 ACSL4 PRPF18 SPAG6 EIF3E VBP1 ZNF804B RASA2 NUP88 PTPN20 GTF2I ACOT9 ACAT2 C10orf67 CFAP95 DSG2 SLC24A5 FAM171B RTN4IP1 IMPACT NOSTRIN SLC38A11 CPSF2 NBPF20 OTOGL TP53BP2 ANKUB1 ICA1L P4HA1 ABCD3 SLC38A6 SON WDR75 DDX60L SGTB SRP19 TARS1 HNRNPU SPMIP10 DLAT EPC2 SUPT3H COIL ADAMTS6 HGF C1GALT1C1L ZYG11B HNRNPK ZNF776 ZMYM4 PDHX WDR76 KDM6A WDR3 NOVA1 KDM3A HSD17B11 KMT5B DSC3 CDC50A CYP7B1 OR6C70 MRC1 EVI5 MAP7D3 COPS2 LRRC72 SQLE MMGT1 KLHL7 STMP1 COL12A1 TIMM23 ODAD2 SREK1 CTHRC1 ST3GAL6 RTRAF SENP1 NCOA6 SLC30A5 STK38L MIB1 DDX3X SOCS5 LGR4 UBA3 UGP2 TSLIG1 PNLIPRP3 RFC1 PYROXD1 STMND1 SLITRK2 CSDE1 ABHD5 GALNT7 SNRNP48 ZNF761 CDK8 DNAI3 TRAPPC2B DENND1B DCTN6 CBLB PROS1 NFAT5 ARHGAP28 ZNF419 MAGI3 HOOK3 MALT1 G3BP1 SETD9 ADGB CCDC160 FCHSD2 ALG11 ERLEC1 ECM2 RFTN2 ENY2 ZNF322 RPS6KC1 C12orf75 BCAS2 ZBTB11 RPS27L PTCD3 RADX ATG2B TRAPPC2 BTG3 ZNF616 OGT SSR1 VCAN SNAPC1 EMSY RASSF9 CAPZA3 CCNT1 MAEL ARMC3 CDADC1 GLIPR1L2 SNAP91 DZIP3 ABI1 FRYL PLAA NAPG MAGOHB RIDA AFG1L EML4 TMEM59 RBPJ ANKRD17 WDCP UBE2F OBI1 AFP ARHGAP42 SGCE HNRNPH1 TOM1L1 RBM17 ABRAXAS2 PBOV1 PAFAH1B1 RMND1 OSBPL11 MTRR PPP1R2B YIPF6 LDHB CLINT1 ATP7A C17orf75 DST ITGA6 CEP78 SHQ1 ARMC1 PROSER1 ITSN2 NUFIP2 ARMCX5 CFAP43 GBE1 RFESD ZNF160 NT5C3A SLF2 ICOS TCERG1 TRMT6 KRABD2 ALG5 NBPF14 CNST DPP8 WBP2NL SFXN1 RECK CEP97 TEC NOL10 L3MBTL3 SLC26A3 CEP43 TAOK1 FRMD7 DCLRE1C SCCPDH MFN1 PYHIN1 LY75-CD302 KPNA3 TRAF6 RAPGEF2 TMCO2 EOGT MRPS22 ASIC5 SHCBP1 DAZL TRAM1 DERA CADM2 FBXL3 FGG NOL8 ZNF789 BBIP1 POTEB ENAM RAD51AP1 DONSON PKD2L2 TNRC6A PALB2 PLEKHA3 NDC1 CCSER1 WDR35 CRLF3 LRPPRC COQ3 ASXL3 ADNP PRKRA IDE PABPC1 NR1H4 BBS7 CCNG2 RFX7 TTC27 CCDC38 SUPT20H DIAPH2 MGAT4D AASS TLK2 KLRF2 PLCB4 MOSPD2 OFD1 PGM3 PPP3R1 ME1 HSP90B1 ZNF773 GNL2 PCDH15 GPR82 RAB3GAP1 LRRC7 CDC16 PDE7A DEPDC7 ZNF813 WDR33 CD55 ASB5 SPA17 EXOC1 FYB1 ISCA1 CACNA2D1 WDR11 STAU2 FLRT3 NTS USP24 FANCL GAPVD1 IL26 GGNBP2 AVL9 TRPC1 SPATA31H1 USP7 CT55 METAP1 DICER1 USP38 CLSPN SRSF5 MYO6 AIMP1 LDHAL6A DCAF17 CKS2 UBXN7 MSANTD4 NSUN3 GCNT4 OLA1 ALCAM SLITRK6 ADAMTS20 UQCRB FAP TP53INP1 ADD3 PRMT9 RP2 IL23R MPHOSPH10 CYP2R1 TAF1B CCDC141 BLOC1S5 ACAD11 RABGAP1 ZNF134 TMEM156 HTATSF1 VTA1 NSD3 NOC3L VAMP4 ABCC4 SPAG16 PABPC3 ANKHD1-EIF4EBP3 ZW10 RBBP6 FAABTP EHBP1 IPO5 KIZ SPRYD7 CNOT1 WNK1 NPEPPS HIVEP1 PPIL6 CLIP4 CPAP UBE2G1 LZTFL1 CEBPZ TRPA1 C5orf22 SPDL1 BIVM SLK ITGA4 ALG10 MCF2 YTHDF2 DEPDC1B PIP4P2 DDX21 SRPK1 RSPH4A SLC71A1 PPWD1 OR5H2 CYLD CHAMP1 NMRK1 RANBP9 ITGB1 MTMR6 ZNF669 RUNDC3B LSM14A NTAN1 DAZ1 MICOS10 DOCK7 TDRD7 DSC2 POTED CAPZA1 DAZ4 SETSIP RNASE3 TMEM260 CMC1 ZNF530 COMMD10 SAXO2 REV1 DNAH8 TRIP12 HERPUD2 SH3YL1 RPRD1A NPS MIA3 FBXO5 SLC30A4 ALG10B PPP2R3A MS4A14 PDSS1 SNW1 SRP72 GPR34 TAS2R31 GTF3C3 EYA3 ITPRID2 LXN ACADL POTEB3 MARK3 PRKCI ANAPC1 TAB3 KITLG NDUFAF1 SPMIP4 ABITRAM PSMD12 ACRV1 NDUFAF7 KDM7A GDAP1 ANKIB1 HIKESHI SETX CDC42SE2 BIVM-ERCC5 WDR41 CT83 EIF2S3B BOD1L1 LEO1 NBPF19 ZBTB6 SUV39H2 CIBAR1 RNASE2 PTPN22 INTU IRAK3 PPP2R3C EPHA7 SNX4 LRRC53 USP37 NSD1 TRDMT1 ZBTB44 LRR1 NPHP1 HCFC2 PDCD5 APPBP2 ACSS3 SPIC FAIM BBOX1 ARMC8 GDPD1 SMARCC1 OR5H15 SLC25A14 CFAP300 ZNF765 FSTL5 DDX20 SMAD2 ERV3-1 CLEC4D RNF38 PHC3 GOLGA5 MAT2A SPEF2 PPP2R1B CIMIP6 F8 FAF1 TMEM117 CREB1 ZNF836 TMEM87A TM9SF3 MTUS1 SPG21 AP3B1 GFM1 MSH2 SCAPER MTRF1L SGIP1 EAPP LSM8 CDC42 EBAG9 CCDC150 ANKRD18B MTM1 ORC6 DCAF6 CCNB1 MIX23 FH PIK3R1 MAK MED14 C21orf91 SMURF2 HMGCLL1 HNRNPR ATF1 SS18 CCT6A CEP192 VWA8 EFR3A FAM177A1 CTNNAL1 C4BPA HERC1 RAB9A SAMTOR NBAS NF1 UBE2J1 DUSP19 ZNF106 OSBPL1A ECD EIF2AK3 SLX4IP SLC26A7 CNBD1 RGS13 MSH6 SPRED1 NUP133 PABIR2 RAP1A ITGAV TATDN3 RIPK2 SYNRG GJA9 PHKB TIPARP METTL25 ZEB1 ZFR TMEM131 PLA2R1 CSTF3 PLEKHA1 CDS1 HMGCS1 PLGRKT ANKEF1 VPS35 ATP8A1 RNF2 PRKD3 HPGD LRRC49 UBR1 NRK ERICH5 OXCT1 DPM1 KLHL41 PHF10 GAGE13 SLC16A9 XRCC2 INTS7 KLHL4 ZFAND5 PDK3 CLEC7A ELP4 GIGYF2 NUFIP1 SLC35A1 SPPL2A APAF1 IZUMO3 ATRNL1 NUP98 GZMA ANO3 COL9A1 UBXN4 SLC4A7 SAGE1 RBM34 BMP2K THAP12 KHDC4 IL18R1 ATP6AP2 POTEB2 BMPR1A CSN3 RTTN ATP1B3 ADGRB3 C2CD5 SPAG17 COL1A2 BSPH1 RABEP1 ROCK2 EPS8 AFM SCML2 FRRS1 ABCC9 PFDN4 ST8SIA4 PAPSS1 HELB DYNAP ZDHHC13 CUTC PITPNB RUFY2 SNCA RPF2 AADAT HYAL4 ARSK AXDND1 MAP3K7 EMB TRMT11 ZNF551 RPP30 NVL PUS10 KLHL2 NBPF10 IFIH1 UTP6 CUL4B CPM LIN7A DNAJC2 PLEKHH2 MTHFD2 OTOR TFB1M CCDC125 INPP5F ANKRD20A1 GPATCH2 PLSCR4 RELCH NUP54 UBR2 PAGE2 KPNA1 CSGALNACT2 RAD51C CEMIP2 TFDP2 LYPLA1 DSC1 ASNS CYP20A1 NT5DC1 GAB1 MTX2 ITGA2 AGFG1 TLR8 PPP2R5E GABRA4 STXBP5 GLRX3 MYO3A TDRD5 C2orf80 MICU2
Column: mmc2.xlsx--ssRNA_subgroup_3-Gene_list
Caption: Supplementary File 2

Genes (573): SENP7 FAM184A ACTR6 REV3L ETFRF1 NEMF SESTD1 ZNF480 PGAP1 SPOPL CEP57 CCDC148 DSTN XIAP HLTF POLR2B VRK1 ZBTB33 SLC35F5 SGO2 RNPC3 LIPI PNPLA8 BTBD8 HMGN5 G2E3 PRIMPOL DIAPH2 ASPM MRLN HSFY1 MON2 MMS22L LATS1 UBR5 N4BP2 SPATA22 C1orf185 PJA2 SNX6 PLCZ1 BRIP1 ANKRD18B MYSM1 BBS5 ZNF611 PCNX4 TRMT10C LIG4 KIF2A NUP107 DCUN1D1 NIPBL CCT8 ARHGAP11A CLPX SRSF7 GMFB GCA KLHDC2 CDC37L1 SLC9B1 SYCP2 XRN2 CFAP69 AKAP9 TC2N TRMT13 KRAS ORC5 MANEA RBM46 USP16 ZNF860 FNBP4 BET1 USP34 ATRNL1 KIF3A RB1CC1 DOCK7 LIN7C LRRIQ1 AASDH SLC41A2 CTAGE1 LTN1 WDR44 PCM1 ERCC8 POLI YES1 KMT2E ZDBF2 KATNBL1 CUL2 MORC3 RBMY1E CCT2 DDX3Y IFT74 LIN54 CLEC2B FBXO43 ZNF711 REPS1 DCAF6 SCAMP1 RANBP2 SLC9C1 PPP4R4 LARP7 ZC3H7A PPP4R3B UBXN4 UGGT2 DDX4 NUDT12 TTC14 SMC5 USP9Y DCLRE1A SASS6 JMJD1C CCNC TRIM37 OCIAD1 TAF1D ETFA BBS10 CCP110 BIRC6 ETFDH MGAT4A RSRC2 RGPD2 NEK7 ZFC3H1 ZRANB2 ZNF638 RANBP6 USPL1 SPEF2 PELI1 VPS13A MNS1 FAM111B SMARCA5 ATXN3 CDCA2 BDP1 PIBF1 SENP6 CPSF2 MRPL1 CTAGE6 BBS12 MTREX TFAM C2orf15 ZNF845 CCDC73 VAMP4 NUCB2 FAM135A CEP295 BRWD1 RBL1 CCDC14 STXBP3 CCDC39 RBBP8 RBMY1F OXR1 ACTR10 LMBRD2 SPINK9 CEP162 RIMS2 GPSM2 TANK NUP37 ARFGEF1 CD47 RIOK2 HELQ DYNC2H1 PEX1 TIGD7 ARID4B GABPA CENPE MTBP ZFYVE16 ZGRF1 STAM WASF1 TCEAL8 BTAF1 RIF1 AGL CFHR5 RGPD4 THNSL1 PDS5B SHLD2 KLHL7 COL5A2 KBTBD3 CC2D2B ATP2B1 CEP126 NEDD1 ZMYM6 PTPN4 ZMYM5 ATF7IP2 ARHGAP5 HBS1L C2CD5 ZBTB11 ECHDC1 BTF3L4 ARFIP1 PHIP SMR3B CFAP210 MAP4K3 ANKRD26 SEC24B SOS1 AP5M1 ZNF207 PCGF5 IQUB TAF13 RGPD8 DNAI4 SLF1 DENND4C NPAT HNRNPH3 SOS2 FAM91A1 NAPG PSMA3 BRCA2 ZNF706 ZC2HC1A HERPUD2 SACS FIGNL1 LTV1 MCF2 ZC3H8 FANCM PTPN12 ANKRD12 SP4 TBC1D32 KRIT1 KRR1 RESF1 HERC4 PIERCE2 ATAD5 RNF19A ODAM BAZ2B CTAGE15 PPP1R12A AK9 MTFR2 ARID2 BCAP29 SRP54 NOC3L ADAM32 INTS12 THOC2 RNF6 USP15 PLOD2 DMXL1 SNX16 RPS6KA3 FBXL5 PYROXD1 PTEN GYPE RLF ABHD13 PSMA2 NCAPG CHD1 ZFR NAE1 WBP4 FUNDC1 SBNO1 NEXN PMPCB GK3 RECQL UBE2K RBM44 RIOK3 NKTR ETAA1 EIF2A RARS2 DNAJB4 CLHC1 APELA PSMA4 SLC9C2 INTS13 ATAD2 NFATC3 ZUP1 MAP9 CROT STPG2 CCDC18 ODF2L TDRD3 CAMSAP2 ACSL3 MPHOSPH9 CEP290 TRAPPC8 ATXN3L CDC40 SPART AKAP5 HSFY2 COG5 TNKS2 ESF1 GPR160 SPESP1 ZNF600 APC IFT80 ZNF292 BLZF1 PIGK CATSPERB GNPNAT1 PCNP GPBP1 HSF2 USP1 ARSK U2SURP ZC3H11D SLC30A6 OSGEPL1 SCRN3 RGPD6 NCK1 RNF146 RPS6KA6 AHCTF1 ZBED8 MEIOC KANSL1L TRMT10A RBMY1A1 BLOC1S6 NOL11 BCLAF3 AKAP11 ATRX SMARCAD1 IL7 ALG5 WRN LRRC9 DLD DDIAS AHI1 C1GALT1 PWWP3B TTC21B RGPD5 TAX1BP1 STX19 TEX15 RNF17 NME7 TGS1 CIP2A FBXO30 TPP2 ANKRD30A DNAJC3 MED4 PUS7L ME2 RP1 N4BP2L2 ZNF578 CFAP47 KPNA4 ARL13B MYBL1 ICE2 MAPK6 FCHO2 CLOCK DNAH12 DECR1 CFAP97 OMA1 HECTD1 RALGPS2 SKA1 VIRMA LIFR SMPX ARMC1 WDHD1 UTY AADAT SLC35A3 NBN HYCC1 CDC7 PIK3C2A RAD17 USP53 LRP12 CFHR1 PNISR KIF18A PPP1R3A NAP1L1 BMAL2 LEPR ZNF654 MMADHC SACK1B RBMY1B ANLN COL11A1 USP33 SHOC1 THOC7 ALG6 MCMDC2 LEKR1 AMY2A FXR1 RO60 PTPRQ BRDT STAM2 TEX30 CEP95 CATSPERT TM9SF3 SLCO1B3 ANKRD50 CSPP1 LCA5 EXOSC8 MTERF2 RBMY1J CCAR1 LCORL OSGIN2 ATG4C NECTIN3 SFR1 CHML DHX40 IFNAR1 SMC6 CCDC112 TBK1 TOPAZ1 REDIC1 SP3 TATDN1 PPM1B CTDSPL2 ERI2 STXBP5L MIER1 AKAP7 SCAND3 TRIM23 APPL1 SI PKN2 GCC2 RLIM FASTKD1 SLC24A5 VPS4B LRRD1 USP25 TOP2B PRELID3B TPTE CCDC91 DNAJC13 TSLIG3B GPCPD1 TASOR CENPC TIAL1 LY96 GTF2A1 DZIP3 CFAP54 SMNDC1 KTN1 KATNAL1 SANBR MED13 FANCB CCDC82 MIOS RGPD3 MFN1 LIAS FAM227B GLMN CDC27 KIF5B MACC1 GAS2L3 AKT3 USO1 HELLS PAPOLA ATOSA ADAD1 ZBTB41 LRRC40 RPAP3 GTPBP10 AGTPBP1 PPP3CB QSER1 GMNN RNFT1 SKIL ARID4A RGPD1 XPOT FPGT MDM2 CCDC138 CBLL2 MYEF2 APAF1 ZNF644 PHF6 EVI5 DIS3 TRAPPC2B RFESD ZNF518A DMXL2 CENPU ZHX1 RBMY1D MED7 EIF2AK2 PALS1
Column: mmc2.xlsx--ssRNA_subgroup_4-Gene_list
Caption: Supplementary File 2

Genes (1008): LSM14A TDRD5 CUTC SERAC1 CWF19L2 POTEB ALG10 SNX4 ANAPC1 RNF38 REV1 ODAD2 RNGTT PSME4 KANSL1L TCF12 MTX2 CTAGE8 MYBL1 ZC3H6 WDR49 BIRC2 UBXN7 CHMP2B UBR5 ARHGAP29 EVI2A PTPN22 NSMCE2 GPSM2 TWF1 CHM DAZ2 NUP205 RNF133 PHC3 TRAPPC2B TTLL7 GJE1 STK33 SESTD1 TSGA10 CCDC125 MPHOSPH10 CEP192 CHAC2 ADAM32 TET1 HEATR5A LRBA PPIG ERP44 OMA1 LRR1 PTPN4 FXR1 SH3YL1 STXBP5L PIK3CB TRMT1L PPDPFL ANKRD18A XRCC2 UBXN4 ZMPSTE24 DNAH12 GFM1 KLHL41 STAM WDR41 ATG2B OLA1 L3MBTL3 ATM RPF2 RBPJ UBQLN1 ANKRD36 GOLGA4 ME1 PTCD3 SLC26A7 DICER1 LCA5L ARMCX5 OBI1 MBD4 HYAL4 NOL8 ABCB7 SNX2 RAB3GAP1 TTC1 BLM LACTB2 DYNLT5 NDUFAF4 FRS2 ZCCHC10 METAP1 CENPF MSH2 RFESD ABHD17B TRIM37 DIS3 MTMR2 UBE2B CDC5L USP25 ATRNL1 UBR1 TNRC6A RPGR APAF1 UBR2 SDR16C5 ADAM7 HSPA4L RNF2 RGS13 CATSPERE FNBP1L SNAP91 AKAP7 KHDC4 SLITRK6 LDHAL6A ALG10B MTF2 RAB3GAP2 NUDT12 GCNT4 COPS2 FBXO3 KATNAL1 KIF23 MDGA2 ZNF804B CFAP47 PHAX WDHD1 CCDC38 DNAJC2 ICA1L STIL AP3S1 ZNF451 EPC2 FPGT-TNNI3K ANKAR COL19A1 STK3 PEX2 GTF3C3 SETX THAP12 INPP5F ANLN MEIOC AFM RNF170 GPCPD1 TUT7 CPSF2 PSMA3 BCLAF1 SLTM CTNNAL1 KLHL7 TRIM23 ERLEC1 ENAM SKIC3 TAOK1 ZBTB35 DST CSTF3 EIF2S3 ACSL4 SRSF5 ASPA DUSP19 YLPM1 MIX23 CNST ATG10 CAPRIN2 LARP4 EXOC1 HPGDS FGD6 ZFAND5 RFX7 CIP2A SFR1 CSMD3 ANKRD30B ATOSA FASTKD3 KLHL5 LRRC53 SLC9C2 CD109 ELF2 ANKRD36C RAD51AP1 ZFAND4 TASOR CREB1 SMARCA1 CACNA2D1 PHF20L1 BTG3 TMPRSS11B TTC3 SNX14 PPP2R3A MOSPD2 RPGRIP1L DNAI4 HTATSF1 SC5D MBTPS2 CSE1L TAX1BP1 GK3 NUP43 RDX P4HA1 SCML2 TM9SF3 EIF3E BLTP1 CDH19 BBS9 RFC1 PRKRA TM2D1 CTAGE15 NASP KIAA0232 METTL8 ETF1 FAM228B EYS CLOCK TGDS LEO1 ARAP2 DPP8 CYP20A1 INTS2 PNLIPRP3 PTEN FCHO2 APPL1 PACRGL FBXO5 CDCA2 CT55 MED7 TJP1 RPS27L VTA1 MRPL39 GLIPR1L1 GFM2 TBCEL TBC1D8B ARHGAP11B PEX3 TCEA1 ANKHD1-EIF4EBP3 ZNF322 HSD17B11 HORMAD1 ATP13A3 ANKRD20A1 DDX52 DNA2 C9orf72 JRKL SMURF2 DNAI3 ACADL DECR1 RPF1 HDX NR2C1 UTP15 KITLG SEPSECS ZC3H11D USP8 NUP107 LMNTD1 PATJ STAU2 CHD9 FGG ELF1 PFDN4 NUP155 MSANTD3-TMEFF1 PPP6C SPRED1 DOCK7 SLC41A2 LPAR6 NDUFV2 FNIP1 CEP57 VPS50 PROS1 MIB1 TRAPPC13 ZMYM4 BBS7 GAPVD1 IPO7 ZNF143 RAB9A CPLANE1 KLHL8 PLEKHA3 COG6 C8orf89 ZNF678 ETFDH PIGK KIZ DNAH6 SENP1 PPIL4 TMEM237 WASHC4 TRMT11 TAF1B L2HGDH SPEF2 HEMGN REL SLC24A5 UBA2 MAP3K7 SAMHD1 PCDH15 SCEL WASL ETFA ANTXR2 PRKD3 SEC63 S100PBP CEP43 RPP30 SNAPC1 RASA2 DAZ4 EBLN1 DNAJC13 WNK3 SCN7A SQLE MGA CDK8 NRK NUP54 RAD17 RUFY2 THAP9 CLEC2A RPS6KC1 LRP12 USP37 LIAS PSMA2 ZBTB8A IL23R CCSER1 RALGAPA1 HIBCH CUL2 GAGE12J NEMF ABCB5 CIMIP6 TOGARAM1 STRBP LARP7 ATXN3L LSM8 TRIP12 TRUB1 PTPN20 ASAH2B RIMS2 HSPA13 WDCP MAK MTFR1 KCTD3 MAGOHB DPM1 WDR44 TRIM36 ENY2 PLOD2 CCT8 FBXL3 DYNAP PARPBP GINM1 EEA1 DNAI7 ORC2 SPDL1 RGS22 CTR9 GLRX3 GAB1 PALB2 TEC SRSF11 RNPC3 ERICH5 HMGCLL1 MTM1 EIF3M KPNA4 SLC60A2 CCDC171 BCAP29 ARMC3 ITSN2 CFHR1 RBL1 GPATCH2 FAM3C ABHD5 NF1 GGNBP2 SLK RIOK3 SRSF7 PGM3 ANKRD17 GPATCH11 DEPDC7 MUC15 TAF2 IL7 GPR160 ACSL3 SLCO1A2 KIFAP3 UTY SLC39A10 MSANTD4 C2CD5 RICTOR BOD1L1 FAM169A DERA ANKRD18B FSTL5 EHBP1 MTUS1 ITGA4 CLIP4 TTN POLK PPWD1 VPS8 HERC1 ZNF804A TC2N DYNC2LI1 ACTR10 DNAH8 RFTN2 PP2D1 RTRAF POLQ SHTN1 SPAG6 RAB3IP SPATA31H1 TNPO1 MMADHC MRPL3 BRCA1 CKAP2 ADAMTS20 FBXL5 NUDCD1 ZNF493 TLR10 PSIP1 CD55 ZBTB6 PGAP1 AQR ZNF302 USP9X AIMP1 TECRL RAB11A YTHDC2 XRN1 ANKRD36B OR6C70 DCAF6 OTUD4 ZNF726 ALG5 OSBPL9 HERPUD2 XPO4 PPP2CB EML5 MAT2A DORIP1 COPB1 SF3B1 EBLN2 DYDC1 PCGF5 ISCA1 MYO3A FHIP2A NOL10 ZNF880 SLC25A27 ZRANB3 ALG11 DHX29 MAN2A1 FMR1 TBC1D31 C5 NAA15 FAM111A ERCC6L2 TDRD1 IFT74 KLHL23 MCM8 RTTN CDC27 DAZL MUC7 SKAP2 PAFAH1B1 ZNF418 JAK2 PPAT BRWD3 DSEL ITGA2 IFI44L GZMA ACRV1 ATP11B SNW1 CCDC138 FERRY3 USP24 NKTR ARSK INTU ZC3H13 CDC50A RB1 OSBPL11 SCAI UBE2K KLRF2 ZCRB1 IMPACT STX17 PLEKHA1 PTPRQ MGAT4D CTAGE6 DNAJC21 PMPCB CEP135 SLC30A5 MIGA1 ATAD2B KDM6A METTL25 EVI5 KPNA3 HCFC2 LZTFL1 USP34 FAM76B REPS1 NAP1L2 NDUFAF7 SYT14 PIK3C3 AK9 HERC4 HSPD1 ATF2 COQ3 SPMIP4 DNAJB14 KLHDC1 CHAMP1 NAA25 HBP1 VWDE NFATC3 NCK1 WDR76 CLPX EBAG9 ST8SIA4 DPY30 SAXO2 PYHIN1 NAPEPLD UCHL3 SLC4A7 ANKHD1 PRKCI API5 SYTL2 SLC38A6 IPO5 NRIP1 ZNF665 ZMYM2 IPO8 NHLRC3 TDRD3 CYB5R4 ARL13B NAPG HIKESHI NPS C1D CAPN7 PHTF2 MYNN RBBP6 POLI ELMOD2 CDADC1 RBM27 HSPH1 UBA3 CEP170 PRKAA1 SCAND3 TRAPPC2 RTCA BCLAF3 BLOC1S5 IFIH1 ZNF836 KIF5B ZZZ3 CEP126 RECQL SPATA4 ANKRD28 TAS2R31 CRYBG3 PTPRC TINAG ATP2C1 SPAG17 ZNF695 PUS10 CLSPN HNRNPH3 IL18R1 BCAS2 FER ZWILCH STPG4 CCDC144A CAGE1 CFAP43 SPATA17 COPS4 CEP63 EXPH5 TOPBP1 ARFGEF1 ALG6 HMGCS1 CEP162 OR5H15 FAP PROSER1 SMG1 SCAPER DIAPH2 AKT3 CSTA CENPI RADX CLEC7A GMPS CTAGE4 CMC1 SMC3 HTN3 PTPN2 HPRT1 OGT XIRP2 PHF11 CPAP MICU2 MTRF1L STAMBPL1 TRMT5 GPR82 ZNF160 AASDH CTAGE9 DUS4L CARF HNRNPR CEP152 TAB2 SKIL ROCK2 MBIP C17orf75 CCDC68 FZD3 PEX1 SUPT20H MMRN1 CEP112 TRMT10A RALGAPB DAZ1 LACC1 ATP1B3 WDR5B TCAIM UBE3A PLEKHA5 ARHGAP12 TBC1D19 NABP1 GTF2H1 PAIP2 TSLIG1 ZNF616 EXOSC8 STMP1 GALNT13 MMGT1 TIGD7 LRRC19 OXCT1 FAIM ZNF326 ZBED8 NOL11 PBOV1 TAF9B TRMT10C NFAT5 HPGD RGS1 BAZ1A CCDC14 PRMT9 CFAP300 FANCL ABCA10 KLHL27 FRRS1 DENND4C REV3L PPP4R4 USP44 VPS35 SPOPL NFE2L2 FRYL CHUK RAPGEF6 HSF2 RBMX EML4 VPS4B RASA1 ACAT1 PLSCR1 ST13 CMYA5 GK STAG1 DNAH7 CYRIB ANKRD62 CMTR2 NFXL1 PHF10 CKAP2L MAPK6 ANKRD30A SMC1B ARMC1 TGS1 STON1-GTF2A1L AGR3 DNAH14 HSFY1 ANKRD26 SLC16A7 ATAD2 WSB1 TPP2 RASSF9 GOLT1B PYROXD1 PCLO SPPL2A DOCK11 ZC3H15 DSC2 ZNF814 HPS5 KLHL4 SUV39H2 HELB DZIP3 ST7L ACAT2 AKAP11 ZNF180 ASB15 AFTPH LUC7L2 CENPS FZD6 UFL1 ADGB RAD9B EPHA7 NSUN7 C5orf24 CDK17 EIF5 MASTL N4BP2L2 BIRC3 SRSF10 GTF2F2 CD36 RAD51C MCMDC2 SLF2 PPM1B INTS7 GABRG1 TAB3 CWC27 SAGE1 MTMR6 LRRC49 SPAM1 SSB GNPDA2 APLF STK38L GPR34 APELA ADAM10 CDC42BPA PLRG1 NGLY1 DBT ARMC8 ATP7A DENND4A PPIL6 DSC1 CCDC160 CFAP97 PAGE2 PANK3 BMP2K CLCN3 USF3 CEP120 CNTN5 XPOT PDS5A RANBP3L IL18 ICE1 NBEA PLEKHH2 CWC22 TUT4 LY96 MCF2 POTEB2 KMT2C AP4E1 WAC CDC42 TEX11 ABCD3 BIVM-ERCC5 MYO6 HOOK3 CAPZA1 HYCC1 PTPRZ1 AK6 SH3GLB1 ADD3 SLX4IP OTOGL EIF2S3B CEBPZ DCLRE1A MMAA ESCO2 ATG12 UQCRC2 CEP70 EFR3A CSDE1 CCT2 SLC46A3 DHX15 NOC3L UFSP2 RLIM COL11A1 PPP3R1 DDX46 CPB2 VCAN MACC1 RBM12 CFAP36 CNBD1 ZNF99 COG5 RIDA MARK1 DAZ3 NUCB2 CEP95 COMMD10 CBLB APPBP2 LRRK2 ZDHHC13 SACM1L C5orf58 UPF2 C21orf91 NDUFAF1 CENPU MKLN1 DEFB119 AFP WAPL KYAT3 AZIN1 LRPPRC MFN1 ANKIB1 NVL ZNF106 PDS5B CCNB1 EIF1AY HSFY2 KLHDC2 ADAM9 HGF TUBD1 ADGRB3 ZFR FBXO43 RARS1 USP47 ZNF776 SPDYA SAMD15 DDX60L FAM133B PKD2L2 CCNG1 NCAM2 AXDND1 AP3B1 RNFT1
Column: mmc2.xlsx-Retro_HIV-1-Gene_list
Caption: Supplementary File 2

Paper: PMC7205639 (part 1 of 2)
